Paper: PMC11893987
Source: Rummagene, which extracts columns of genes from supplementary tables. Genes are given as human symbols even where the study used another organism, and not in the table's order.

Column: Data_Sheet_1.pdf-2-Unnamed_0
Genes (6): RPS21 RPS20 RPS19 RPS16 RPS18 RPS17
